Paper: PMC9886283 (part 71 of 238)
Gene lists read by software from the paper's tables and supplementary files (Rummagene). Names were converted to human gene symbols, whatever the organism studied; row order is not kept.

Column: Table1.XLSX-target_module_dn_symbol-Unnamed_5
Caption: Click here for additional data file
Genes (1520): A2M AARS1 ABCB6 ABCF1 ABCF3 ABITRAM ABL1 ACAD8 ACAT1 ACAT2 ACE ACIN1 ACKR4 ACLY ACOT9 ACTN1 ACTR1B ACVR2A ACVRL1 ADAM9 ADAMTS6 ADAP1 ADCY6 ADCY9 ADGRE5 ADGRG1 ADH5 ADI1 ADM ADO ADPRH ADRA2C ADTRP AGFG2 AGO1 AGPAT4 AK2 AKAP7 AKR1B1 AKR7A2 AKT1 ALAS1 ALDH7A1 ALDOA ALKBH1 ALMS1 AMD1 AMDHD2 AMIGO2 AMPD2 AMZ2 ANKEF1 ANKMY1 ANKRD2 ANKRD27 ANKRD46 ANO10 ANP32B ANXA7 AP1G2 AP2S1 AP4E1 AP5S1 APEH APP APPBP2 AQR ARFIP2 ARHGAP1 ARHGAP19 ARHGAP44 ARHGEF11 ARHGEF12 ARHGEF16 ARHGEF17 ARHGEF2 ARHGEF7 ARID3B ARL4C ARL6IP4 ARL6IP5 ARMC8 ARNT2 ARPC1B ARPP19 ARSD ASAH1 ASB7 ASB9 ASCC3 ASF1B ASH2L ASPM ASS1 ATF1 ATF5 ATF6 ATG12 ATG2B ATMIN ATOSB ATP1B1 ATP1B3 ATP2B2 ATP2C1 ATP5F1A ATP5MC2 ATP5MJ ATP6V0B ATP6V1D ATPAF2 ATRAID ATRX ATXN1 AURKA AURKAIP1 AURKB AVEN AXL B3GALT4 B4GALT3 B4GAT1 B9D2 BACE2 BAG3 BAHD1 BAIAP3 BARD1 BCAP29 BCAS3 BCL11A BCL2L13 BCL7B BCL7C BDH1 BDH2 BEAN1 BECN1 BEGAIN BEST1 BEX3 BEX4 BID BIRC5 BLCAP BLK BLMH BLNK BLTP2 BLVRA BNC2 BOLA1 BPHL BRD8 BRMS1 BTG3 BTN3A3 BUB1 BUB1B BUD23 BZW2 C1QBP C1R C1orf159 C1orf50 C2CD5 C3AR1 C4BPA C5 C6orf62 CACFD1 CACNG2 CALU CALY CAMK2N1 CAMK4 CAMSAP2 CANT1 CAPN1 CARD14 CARF CASC3 CASK CAST CAT CAV1 CBR1 CBX3 CCDC181 CCDC186 CCDC28A CCDC28B CCDC69 CCDC86 CCDC92 CCL4 CCN5 CCNA2 CCNB2 CCND1 CCNF CCNI CCRL2 CD151 CD1A CD209 CD300C CD320 CD3G CD40 CD52 CD59 CD68 CD7 CD86 CDA CDADC1 CDC14A CDC20 CDC23 CDC25A CDC25B CDC37L1 CDC42 CDC45 CDC50A CDCA3 CDCA4 CDH3 CDK1 CDK10 CDK19 CDK4 CDK7 CDKN1A CDKN3 CDS2 CEBPB CEBPD CEMIP2 CENPC CENPF CEP164 CEP250 CEP76 CERT1 CETN3 CHAC1 CHAD CHEK2 CHERP CHIC2 CHMP4A CHMP5 CHPF CHRD CIAPIN1 CIB2 CIDEC CIRBP CKAP4 CKAP5 CKS1B CLCN7 CLDN7 CLIC4 CLIP1 CLPX CLSTN1 CLTB CLTC CLTCL1 CMA1 CNDP2 CNKSR1 CNN2 CNOT3 COASY COG2 COG4 COL1A2 COL4A1 COL4A5 COL8A2 COL9A2 COLQ COMMD4 COMMD8 COPB2 COPS7A COPZ2 COQ3 COQ4 CORO1A CORO1B COTL1 COX17 COX6B1 COX6C COX7A1 COX8A CPA3 CPE CPEB3 CPNE3 CPSF1 CPSF6 CPTP CRABP1 CRABP2 CREB1 CREB3L2 CREG1 CRK CROCC CRTAP CRYZ CRYZL1 CSAD CSF1 CSK CSNK1A1 CSNK1E CSRP1 CST3 CSTF1 CTBS CTC1 CTDSP2 CTNND1 CTSD CTSL CUL4A CUTC CXCL8 CXCL9 CXXC1 CYC1 CYCS CYP20A1 CYP2D6 CYP4F12 DAG1 DAPP1 DBF4 DBT DCK DCTD DCUN1D2 DDX31 DDX39A DDX47 DECR1 DENND1B DENND1C DENND4B DENND4C DEPDC5 DERA DFFA DHCR7 DHFR DHRS7 DHX32 DHX40 DIPK1A DKK3 DLD DLGAP5 DLX5 DNAJA2 DNAJA3 DNAJB1 DNAJB2 DNAJB6 DNAJB9 DNAJC17 DNAJC24 DNAJC3 DNAJC4 DNAJC9 DNM1 DNMT1 DNMT3A DNMT3B DNTTIP2 DOC2A DOCK2 DOCK9 DOK5 DPH2 DPP4 DPP6 DRAP1 DSP DTWD1 DTX3 DUSP11 DUSP26 DYNC2I1 DYNLT3 DYRK1B E4F1 EBAG9 EBNA1BP2 EBP ECH1 ECHDC2 ECM1 ECM2 EDEM1 EDIL3 EDN1 EEF1AKMT3 EFCAB14 EHBP1L1 EIF2D EIF4B EIF4EBP1 EIF5 ELAC2 ELAVL1 ELOVL6 ELP5 EMC3 EML1 EML2 EML3 ENAH ENOPH1 ENTPD1 EP300 EPB41L2 EPHX2 EPRS1 EPS15L1 ERBB2 ERBB4 ERCC8 ERG28 ERICH1 ERO1A ERP29 ESRRG ETFB ETV5 EXOSC9 EXT1 EXTL2 EZH2 FABP4 FABP5 FADD FAM111A FAM149B1 FAM20B FAM32A FANCA FANCL FBLN1 FBXL14 FBXL18 FBXL6 FBXO21 FBXO28 FBXO7 FBXW11 FCHSD2 FCN1 FDFT1 FEN1 FGD6 FHIP2B FHL2 FIBP FICD FILIP1L FIRRM FKBP1A FKBP2 FKBP3 FKBP4 FLII FLOT2 FLT1 FN1 FOSL1 FOXJ2 FRMPD1 FUCA1 FUT1 FUT8 FYCO1 FZD2 G3BP1 G3BP2 GAA GAB1 GABARAPL2 GABRA4 GABRD GADD45A GALE GCAT GCH1 GDAP1L1 GDF15 GDPD3 GEMIN6 GET1 GFI1 GFPT1 GFUS GGA1 GINS2 GJA1 GJA5 GLA GLB1 GLO1 GLOD4 GLRX GMNN GNA11 GNA13 GNAI2 GNAS GNB5 GNPDA1 GOLGA1 GOLGA5 GOLT1B GPC1 GPC5 GPI GPR157 GPR65 GPSM3 GRB10 GRB7 GRN GRWD1 GSDMB GTF2A2 GTF2E2 GTF2H1 GTF3C1 GTPBP8 H2BC12 H2BC9 HADH HAS2 HBP1 HCK HCN2 HDAC2 HELZ HIF1A HIF3A HIP1R HIVEP1 HLA-C HLA-DQA1 HLA-E HMG20B HMGCL HMGCS1 HMGXB3 HMMR HMOX1 HOXA10 HOXA4 HPCA HPF1 HPRT1 HPS6 HSD17B10 HSD17B11 HSDL2 HSP90AA1 HSPA14 HSPA1A HSPA4 HSPA6 HSPA8 HSPB1 HSPB8 HSPD1 HSPE1 HTATSF1 HTN3 IARS2 ICMT IDH3B IDH3G IDS IER5 IFITM3 IFNAR1 IFRD2 IFT140 IFT74 IGF2BP2 IGF2R IGSF9B IL10 IL11 IL18R1 IL2RG IL33R ILK IMPDH2 INA INO80B INPP1 INSIG1 INSM1 INTS12 INTS15 IPO13 IPO9 IQGAP1 IQSEC2 IRF7 ISCU ISYNA1 ITGA1 ITGA3 ITGAE ITGAM ITGB1 ITGB1BP1 ITGB3BP ITGB5 ITPKC ITPR2 JMJD6 JOSD1 JPT1 JUN JUP KANK2 KANSL1L KAT6A KATNIP KCNA5 KCNJ2 KCNK3 KCNN3 KCTD13 KCTD15 KCTD5 KDELR2 KDM3A KDM4C KDM7A KDM8 KDR KEAP1 KHDRBS2 KIDINS220 KIF11 KIF14 KIF18A KIF20A KIF4A KIFBP KIN KIRREL1 KL KLHDC3 KLHL18 KLHL25 KLK10 KPNA6 KREMEN2 KRT16 KRT23 KRT31 KRT76 KRT8 KTN1 KYNU LAMB2 LAMB3 LAP3 LASP1 LBR LDHB LEMD3 LGALS1 LGMN LIG1 LILRB1 LILRB4 LIMK2 LINS1 LIPA LMBRD1 LMNB1 LMO3 LMOD1 LMTK2 LNPEP LPGAT1 LRP10 LRPAP1 LRRC1 LRRC32 LRRC41 LRRC49 LRRC59 LRRTM4 LSM1 LSM2 LSM3 LSM5 LSM6 LST1 LUZP2 LY6G6C LY6H LY9 LY96 LYPLA1 MACF1 MAN1B1 MANF MAP3K11 MAP3K3 MAP3K4 MAP3K7 MAP4K3 MAP7 MAPK9 MAPKAPK2 MAPRE1 MAPRE3 MARCKSL1 MAST3 MAT2A MBNL1 MBOAT7 MBTPS1 MCC MCM10 MCM3 MCM4 MCM5 MCOLN3 MCUR1 MDM2 MDN1 ME2 MEA1 MED12 MED24 MED9 MEIS2 MELK MEST METAP1 METTL1 MFAP2 MGAT3 MICAL2 MID2 MIER2 MIF MINDY1 MIS18A MKNK1 MLEC MLXIP MME MMP2 MMP28 MNAT1 MNDA MNS1 MON2 MOSPD1 MPC2 MPI MPZL1 MROH7 MRPL12 MRPL17 MRPL19 MRPL23 MRPL28 MRPS16 MRPS2 MRPS27 MRPS30 MRPS33 MSH3 MSR1 MTA1 MTFR1 MTHFD2 MTREX MUL1 MVP MYBL2 MYC MYCBP MYO10 MYO9B MYOF N4BP2L1 NAP1L1 NBEA NCAN NCAPG2 NCAPH NCAPH2 NCOA2 NCOA3 NDC80 NDUFA3 NDUFB3 NDUFB7 NDUFS8 NECAB3 NECAP1 NECAP2 NEK1 NEK2 NEK4 NENF NET1 NFE2L2 NFIC NFKBIA NFKBIL1 NFU1 NGRN NHLH2 NID1 NIPSNAP1 NIT1 NLRP2 NMD3 NMNAT2 NMT1 NNT NOC2L NOL8 NOLC1 NOP56 NOSIP NPC2 NPDC1 NPEPL1 NR0B2 NR2F6 NRAS NRBP1 NRCAM NRG1 NRIP1 NRSN2 NSMAF NT5DC2 NUCB2 NUDCD3 NUP133 NUP160 NUP205 NUP42 NUP62 NUP62CL NUP85 NUP88 NUP93 NVL NXF3 NXT1 OBSL1 OGFOD1 OGFOD2 OLFML2B OPN3 OR12D2 ORMDL2 OSBPL10 OSTM1 OXA1L OXSR1 P2RX5 P3H2 P4HA2 PACC1 PACS2 PAFAH1B1 PAFAH1B3 PAICS PAK1IP1 PAK4 PALM PANK3 PAOX PAPOLG PAPSS2 PARD6A PARP1 PARP2 PARP3 PARP6 PARPBP PBLD PBXIP1 PCBD1 PCBP1 PCCB PCDHA9 PCK2 PCLAF PCM1 PCMT1 PCNA PCNX1 PCSK1 PDE3A PDE4A PDE6B PDGFB PDHX PDK2 PDLIM4 PDS5A PEG10 PFKFB2 PFKFB4 PFN1 PGAM1 PGD PGM1 PGM5 PGRMC1 PHB1 PHC3 PHF20L1 PHGDH PHKB PHKG2 PIAS4 PIDD1 PIGL PIGT PIGV PIK3C3 PIK3CA PINK1 PIP4K2B PITRM1 PKD1 PLA2G15 PLA2G4A PLA2G7 PLA2R1 PLAU PLD2 PLEKHA5 PLEKHF1 PLEKHH3 PLEKHM1 PLOD3 PLP2 PLS1 PLSCR4 PLVAP PMAIP1 PMF1 PMM2 PNKP PNP PNPO POLD4 POLE2 POLR2B POLR2I POLR2J POLR2K POLR2L POP4 POT1 POU2F1 POU3F2 PPAT PPIA PPID PPIF PPM1E PPP1CA PPP1R10 PPP1R16B PPP1R37 PPP2R2A PPP2R3A PPP2R5E PRC1 PRCP PRDX3 PRDX4 PRKACA PRKAG1 PRKAR2A PRKCD PRKCZ PRKG1 PRMT2IP PRMT5 PROCR PROSER1 PRPF4 PRSS23 PRUNE1 PSG2 PSIP1 PSMA7 PSMB10 PSMB8 PSMB9 PSMC1 PSMD2 PSMD3 PSMD4 PSMD7 PSMD9 PSME1 PSME2 PSMG1 PSORS1C2 PTBP1 PTGER3 PTH1R PTK2 PTPN1 PTPN12 PTPN21 PTPRA PTPRF PTPRH PTPRK PTPRN PTPRU PUF60 PWP1 PWP2 PXDN PXMP2 PXN PYCR1 PYGL PYROXD1 QRSL1 RAB11FIP2 RAB38 RAB40C RAB4B RABIF RAD50 RAE1 RALB RALYL RAN RANBP6 RAP1GAP RAP2B RAPGEF3 RAPGEF5 RAPGEFL1 RASA1 RASAL2 RASGRP2 RASSF2 RBM14 RBM34 RBMS2 RBPJ RBPMS RCOR3 REEP5 REL RELB RENBP RFC3 RFC5 RFNG RGCC RGP1 RGS12 RHEB RHOA RHOC RHOF RIMS3 RIT1 RMDN1 RND3 RNF103 RNF11 RNF122 RNF24 RNH1 RNMT RNPS1 RPA1 RPA2 RPA3 RPE RPIA RPN1 RPP30 RPP40 RPS16 RPS19 RPS27A RPS27L RPS4Y1 RPS6KA1 RPS6KA5 RPS9 RPUSD2 RRM2 RRP15 RRP1B RRP9 RTN2 RTRAF RUVBL1 RXRG RXYLT1 S100A6 S100P SACM1L SACS SAMD4A SAMSN1 SAP30BP SCAND1 SCAPER SCARB1 SCCPDH SCGB1D2 SCP2 SCYL2 SDC1 SDF2 SDHB SEC62 SEH1L SEL1L SELENOT SENP6 SENP7 SERBP1 SERPINA7 SERPINB5 SESN1 SF3B4 SGCB SGCE SGK1 SH2D3A SH3BP4 SH3TC2 SHB SHFL SHMT2 SIAH1 SIGLEC7 SIM1 SIPA1 SIRT2 SIRT4 SIX2 SKIC2 SKIC8 SKP1 SLAMF1 SLC11A2 SLC15A3 SLC16A10 SLC25A1 SLC25A20 SLC25A28 SLC2A11 SLC2A5 SLC2A6 SLC31A2 SLC35A1 SLC35B1 SLC35E2B SLC37A4 SLC38A1 SLC38A12 SLC47A1 SLC4A1AP SLC6A11 SLC6A8 SLC75A1 SLC7A1 SLC7A5 SLC7A6 SLC9A2 SLC9A8 SLC9D1 SLCO1A2 SLCO4A1 SLIRP SLIT3 SMAD1 SMARCA4 SMARCAL1 SMARCC1 SMARCD2 SMARCE1 SMC4 SMNDC1 SMPD3 SMPX SNAP29 SNAP91 SNCG SNIP1 SNTB1 SNTB2 SNX6 SNX7 SORCS3 SORT1 SOX4 SP1 SP3 SPAG7 SPATS2L SPINT2 SPON2 SPR SPRED2 SPRY1 SPTBN4 SPTLC2 SQSTM1 SRP54 SRPRB SRPX2 SSBP1 SSR1 ST3GAL1 ST7 ST8SIA3 STAMBP STK25 STK4 STMN1 STRN4 STUB1 STX4 STXBP1 SUGP1 SULT1A2 SUPT16H SUPV3L1 SUSD4 SUV39H1 SUZ12 SYNGR1 SYNPO SYNRG SYPL1 TAB2 TACC3 TAF10 TAF11 TAF4B TAF9B TAP1 TATDN2 TBP TBX21 TBX6 TCEA2 TCEAL4 TCERG1 TCN2 TCTA TEAD3 TECR TENT4A TENT5C TERF2IP TES TESK1 TEX10 TFAP2A TFDP1 TFPI2 TGFB2 TGFB3 TGS1 THADA THBS1 THBS3 THOC6 THYN1 TIMELESS TIMM17B TIMM9 TIMP1 TIPARP TIPIN TKFC TKT TLCD3A TLE1 TLK2 TM2D1 TM6SF1 TM9SF3 TMCO1 TMED10 TMEM109 TMEM11 TMEM158 TMEM177 TMEM231 TMEM33 TMEM35A TMEM39A TMEM40 TMEM43 TMEM50A TMEM53 TMEM70 TMEM80 TMEM94 TMEM97 TMPO TMSB10 TMUB2 TMX2 TNFRSF10D TNFRSF21 TNFRSF25 TNIP1 TNK2 TNNI3 TOMM34 TOMM70 TOP2A TOPBP1 TOR1A TP53 TP53BP2 TPD52L2 TPI1 TPM1 TPM4 TRABD TRAK2 TRAM2 TRAP1 TRAPPC10 TRAPPC3 TRIB1 TRIB3 TRIM25 TRIM26 TRIM28 TRIM31 TRIM45 TRIM46 TRIP11 TRPC1 TRPC6 TRPM1 TRPM2 TSGA10 TSKU TSPAN1 TSPAN3 TSPAN31 TSPAN4 TSPAN6 TSPOAP1 TSPYL2 TTBK2 TTC22 TTC28 TTC39A TTC4 TTK TTLL1 TTLL4 TTLL5 TTLL7 TUBA1A TUBB6 TUG1 TUSC2 TWF2 TXLNA TXNDC9 TXNL4B TXNRD1 TYMS UAP1L1 UBE2A UBE2C UBE2G1 UBE2L6 UBE2Z UBE3B UBE3C UBR7 UFM1 UFSP2 UGDH UMPS UNC13A UNC5B UPF3A UQCRQ URGCP URI1 UROS USF2 USP22 USP33 USP34 USP6NL USP7 USPL1 VAMP1 VAPB VASH1 VAT1 VDAC1 VDAC2 VEGFA VIM VPS13B VPS28 VPS33B VRK1 VTI1B VWA5A WARS2 WASHC3 WASHC4 WASHC5 WBP1L WBP4 WDR18 WDR3 WDR43 WDR46 WDR62 WDR73 WDR77 WDTC1 WFS1 WIPF2 WNT11 WNT4 XBP1 XPO7 YARS2 YBX1 YBX3 YIPF2 YIPF4 YKT6 YME1L1 YPEL5 YRDC YTHDC2 YWHAH YWHAZ YY1AP1 ZBBX ZBTB48 ZC2HC1C ZC3H11A ZDHHC6 ZFP36 ZFTRAF1 ZKSCAN4 ZKSCAN5 ZMAT3 ZMYM3 ZNF136 ZNF14 ZNF146 ZNF154 ZNF165 ZNF175 ZNF195 ZNF211 ZNF219 ZNF224 ZNF225 ZNF239 ZNF264 ZNF391 ZNF395 ZNF430 ZNF442 ZNF451 ZNF512B ZNF623 ZNF646 ZNF688 ZNF696 ZNF711 ZWINT

Column: Table1.XLSX-target_module_dn_symbol-Unnamed_6
Caption: Click here for additional data file
Genes (1581): A2M AAR2 AARS1 ABCB6 ABCC1 ABCD1 ABCF3 ABITRAM ACADVL ACAT2 ACD ACIN1 ACKR3 ACLY ACOT9 ACP6 ACTB ACTMAP ACTN3 ACTR1B ACVRL1 ACYP1 ADAM10 ADAM15 ADAM9 ADAMTS9 ADAP1 ADCY2 ADD3 ADGRA2 ADGRE2 ADGRG1 ADGRL2 ADH1C ADH5 ADI1 ADIPOR1 ADO ADRB1 ADTRP AFG3L2 AGAP1 AHI1 AKAP5 AKAP6 AKR7A2 AKT1 ALAS1 ALDH1L1 ALDH7A1 ALDOA ALOX12 ALOX15B AMPD1 ANAPC1 ANGPTL4 ANKH ANKLE2 ANO10 ANO2 ANO3 ANXA6 ANXA7 ANXA9 AOC3 AP2S1 AP3B2 AP4E1 AP5M1 AP5Z1 APBB1IP APEX1 APOBEC3G APOM APP APPBP2 ARAP1 ARB2A ARFIP2 ARHGAP1 ARHGEF17 ARIH2 ARL15 ARL4C ARL4D ARL6IP1 ARMC9 ARMCX3 ARMCX4 ARNT ARNT2 ARPP19 ARSB ARSD ASCC3 ASF1B ASH2L ASPM ASS1 ATF1 ATF6 ATF6B ATF7IP ATG2B ATMIN ATOSB ATP11B ATP13A2 ATP1A2 ATP1B1 ATP2A3 ATP2B2 ATP2C1 ATP5F1D ATP5F1E ATP5MC1 ATP6V0B ATP6V1A ATP6V1D ATP6V1G1 ATP7B ATP9A ATPAF2 ATRNL1 AUH AURKA AURKB AZGP1 B3GAT3 B4GALT6 B4GALT7 B4GAT1 BAALC BACH1 BAD BAG3 BAIAP3 BARD1 BBS9 BCL2L10 BCL2L11 BCL2L13 BCL2L2 BCL3 BCL7B BCS1L BECN1 BET1 BGN BID BIRC5 BLCAP BLM BLMH BLNK BLTP2 BLVRA BLZF1 BMP2 BMP7 BNIP3 BNIP3L BRCA1 BRD3OS BTN3A2 BUB1 BUD23 BZW2 C1QBP C1RL C2CD3 C2CD5 C3 CA11 CAB39L CABYR CACFD1 CACNA1C CACNA2D1 CACNB2 CACNG2 CADM4 CALCOCO1 CALD1 CALHM2 CALU CALY CAMK2N1 CAMSAP2 CAMTA2 CANT1 CAPRIN1 CARD10 CARM1 CASC3 CASK CASP3 CASQ1 CAST CAT CAV1 CAV2 CBR4 CC2D1A CCDC28A CCDC85B CCDC86 CCN2 CCNA2 CCNB1 CCNB2 CCND1 CCND3 CCNF CCPG1 CCS CCT2 CCT5 CD151 CD1D CD22 CD226 CD300C CD320 CD40 CD44 CD7 CD79B CD81 CDC20 CDC23 CDC25A CDC25B CDC25C CDC42EP1 CDC42EP3 CDC45 CDC6 CDCP1 CDH11 CDH15 CDIP1 CDK1 CDK18 CDK19 CDK2 CDK20 CDK4 CDK7 CDKN1A CDKN1B CDKN2B CEBPB CEBPD CELSR1 CENPN CENPO CENPU CEP135 CEP15 CEP76 CETN3 CHAC1 CHCHD2 CHEK2 CHERP CHI3L1 CHIC2 CHKB CHMP4A CHP2 CHPF2 CHST2 CIRBP CKAP5 CKS1B CKS2 CLEC16A CLEC1A CLIC4 CLIC5 CLIP1 CLK3 CLNS1A CLSTN1 CLTC CMC2 CMKLR1 CMPK1 CMTM6 CNDP2 CNKSR1 CNNM1 CNNM4 CNOT7 COA3 COASY COG2 COG7 COL13A1 COL4A4 COL5A3 COL7A1 COLEC11 COPA COPB2 COPS2 COPS3 COPS7A COPZ2 COQ8A CORO1A COTL1 COX16 COX17 COX7A2 COX8A CP CPE CPNE3 CPT2 CRABP1 CREB3 CREB3L2 CRELD1 CRELD2 CRK CRKL CRTAP CRTC1 CRY2 CRYZ CRYZL1 CSAD CSK CSNK1A1 CSNK1E CSNK1G1 CSNK2B CSPP1 CSRNP3 CSRP1 CSTF2 CTIF CTNND1 CTNS CTSL CUL9 CWC25 CYB5A CYB5R2 CYB5R4 CYCS CYFIP1 CYP2J2 CYP4F11 CYP51A1 DAG1 DAGLA DAP DCAF4 DCK DCTD DDB2 DDX10 DDX18 DDX39A DECR1 DECR2 DENND1B DENND2A DENND5A DENR DEPDC5 DERA DFFA DGCR2 DHCR7 DHDDS DHX29 DIP2C DIPK1A DIPK2B DKC1 DLD DLG1 DLG3 DLGAP1 DLGAP5 DLX5 DNAH17 DNAJA3 DNAJB1 DNAJB6 DNAJC24 DNAJC28 DNASE1L3 DNM1 DNM1L DNMT1 DNMT3A DONSON DPH2 DPT DPYSL2 DPYSL4 DRAP1 DRG2 DSG2 DSG3 DTL DTX3 DTX4 DUSP22 DYNLT3 DYRK1A EBLN2 EBNA1BP2 EBP ECE1 ECH1 ECHDC3 ECHS1 ECI2 EDEM1 EDIL3 EDN1 EED EEF1A2 EFCAB14 EFEMP2 EFHD1 EFNA1 EFNB1 EFNB2 EFR3B EGLN3 EIF2AK3 EIF2D EIF3F EIF3G EIF4EBP1 EIF4G2 EIF4H EIF5 ELAC2 ELK3 ELN ELOVL6 ELP1 EMC8 EMP2 ENO1 ENOPH1 ENOSF1 ENTPD1 EPB41L2 EPN3 EPRS1 ERBB2 ERG28 ERICH1 ERO1A ESD ESM1 ESPL1 ETFB ETNK1 ETV4 EXOC2 EXOSC4 EXOSC8 EXT1 EZH1 EZH2 F10 FABP5 FABP6 FADD FAH FAM107A FAM111A FAM193A FAM20B FAM222B FAM8A1 FAP FAT1 FBXL12 FBXL6 FBXO21 FBXO28 FBXO40 FBXO42 FBXO7 FCN3 FDFT1 FERRY3 FFAR3 FGD2 FGF1 FGF12 FGFR1 FGGY FHL2 FILIP1L FIS1 FKBP1A FKBP4 FLT1 FN1 FOSL1 FOXJ2 FOXO3 FOXO4 FSTL3 FTL FZD10 G3BP1 G6PC3 GABARAPL2 GABPA GABPB1 GABRB1 GABRD GABRE GABRG3 GADD45A GAL3ST1 GALE GALNT6 GAMT GAP43 GATD3 GCNT3 GDE1 GDF10 GDF15 GFPT1 GFRA2 GFUS GGA1 GGCX GGNBP2 GID8 GINS3 GJA1 GLE1 GLG1 GLOD4 GLRX3 GLT8D2 GMNN GNA11 GNAS GNB5 GNG10 GNL3 GNPDA1 GNRH1 GOLGA3 GOLT1B GPATCH2L GPATCH8 GPC1 GPC5 GPI GPN3 GPR143 GPR161 GPR162 GPR3 GPR87 GPT GRAMD4 GRB7 GREM2 GRIA4 GRIK1 GRIK4 GRN GRTP1 GSAP GSTZ1 GTF2A2 GTF2E2 GTF2H5 GTPBP2 GTPBP8 H1-2 H1-3 H2AC13 H2AC18 H2AC25 H2AC6 H2AJ H2BC11 H2BC12 H2BC21 HACD3 HADH HAT1 HAUS4 HBP1 HDAC2 HDAC5 HDAC6 HDC HDGF HDGFL3 HECA HECTD4 HIF1A HIGD2A HIRIP3 HK1 HLA-DQA1 HLA-F HMG20B HMGA2 HMGCR HMGCS1 HMMR HNRNPAB HNRNPDL HOXD10 HPGDS HPRT1 HRC HSD11B2 HSD17B10 HSD17B11 HSF1 HSP90AB1 HSPA1L HSPA4 HSPA8 HSPA9 HSPB1 HSPB3 HSPD1 HSPE1 HYOU1 IARS1 IARS2 ICAM3 ICAM4 ICMT ID3 IDS IER3 IFI16 IFITM2 IFNGR1 IFRD2 IFT27 IGF1R IGF2BP2 IGF2BP3 IGF2R IL15RA IL17B IL17RC IL18R1 IL1R2 IL3RA ILK ILKAP ILRUN IMPA2 IMPDH2 ING1 INHBA INHBB INSIG1 INTS3 IPO5 IRX4 ITGA3 ITGA9 ITGAE ITGAV ITGB1BP1 ITGB5 ITGB7 ITM2C ITPKC ITPR2 JADE1 JADE2 JADE3 JAG1 JCAD JMJD6 KATNIP KCNAB2 KCND1 KCNH2 KCNK12 KCNK7 KCTD12 KCTD5 KCTD7 KDELR2 KDELR3 KDM3A KDM5C KEAP1 KHDC4 KHDRBS1 KHNYN KIF15 KIF18B KIF1A KIF20A KIF2C KIF4A KIF5A KIFBP KLF3 KLF7 KLHDC2 KLHL24 KPNA2 KRCC1 KRT10 KRT18 KRT23 KRT32 KTN1 LAIR1 LAMC1 LAP3 LASP1 LBR LDB1 LDLRAP1 LGALS1 LGALS4 LGMN LHFPL2 LIG1 LILRA3 LIPA LMBRD1 LMNB1 LMNB2 LMOD1 LOXL2 LPGAT1 LRBA LRP10 LRPAP1 LRRC1 LRRC23 LRRC41 LRRN2 LSM4 LSM5 LSM6 LTBP1 LY86 LYPLA1 LYRM1 MAD2L1 MADCAM1 MAEA MAK16 MALT1 MAN2B1 MAN2B2 MAN2C1 MAP2K3 MAP2K7 MAP3K4 MAP4K4 MAPK1IP1L MAPK8IP2 MAPK9 MAPKAPK2 MAPKAPK5 MAPRE3 MARK3 MAT2A MATN1 MBNL1 MBOAT7 MBTD1 MCCC1 MCM10 MCM3 MCM6 MCOLN3 ME1 ME2 MEAF6 MED1 MED28 MED9 MEF2A MELK MEN1 MEST METTL22 MFAP1 MFSD6 MICALL1 MIER2 MIF MKI67 MKNK1 MLEC MLF1 MLH3 MLLT11 MLPH MLXIPL MMP28 MN1 MNAT1 MOCS3 MORC2 MOSPD2 MPC1 MPDU1 MPZL1 MRM1 MROH7 MRPL12 MRPL17 MRPL19 MRPL20 MRPS16 MRPS2 MRPS31 MRPS33 MRPS34 MRPS35 MRPS7 MSANTD2 MSMO1 MT3 MTERF3 MTFR1 MTHFD2 MTMR3 MTRF1 MTRR MVD MYBBP1A MYBL2 MYC MYCBP MYL12A MYL9 MYT1L N4BP1 NAPG NCAPH NCBP2 NCLN NCOR2 NDC80 NDOR1 NDRG3 NECAB3 NEK3 NEK4 NENF NET1 NF2 NFASC NFE2L2 NFIL3 NFKBIA NFKBIE NFS1 NFU1 NFYB NGF NIPAL3 NIPSNAP1 NIPSNAP3B NIT1 NIT2 NME3 NME6 NMT1 NMU NNAT NOL9 NOLC1 NOP56 NOSIP NOTCH1 NOX4 NPDC1 NPEPL1 NPM1 NPTX2 NR2F6 NRAS NRDC NRDE2 NRIP1 NRXN2 NSA2 NSUN3 NT5DC2 NT5E NTRK3 NUAK1 NUCB2 NUDCD3 NUDT13 NUDT4 NUP133 NUP62 NUP85 NUP88 NUP93 NUSAP1 NVL OFD1 OGG1 OLR1 OR12D2 ORC1 ORC3 ORC5 ORM1 OSBPL10 OSTM1 OVOL1 OXA1L OXLD1 P2RX7 P4HA2 PACS2 PAF1 PAFAH1B1 PAFAH1B3 PAK4 PAN2 PANK4 PAOX PAPSS2 PARM1 PARP1 PARPBP PATJ PBK PBX1 PBX2 PCBD1 PCBP4 PCCB PCDH7 PCGF3 PCLAF PCM1 PCMT1 PCNA PCSK1 PCSK5 PCYT1A PDGFB PDGFC PDGFRA PDHX PDIA2 PDLIM4 PDLIM7 PDP1 PDPR PDS5A PEG10 PERP PEX3 PEX6 PFKL PFN1 PGAM1 PGLS PGM1 PGRMC1 PHB1 PHC2 PHF20L1 PHGDH PHKG2 PHYH PIAS4 PIEZO2 PIGN PIGP PIM1 PIN4 PINK1 PIP4K2B PLA2G15 PLA2G4A PLA2G6 PLA2G7 PLAG1 PLCG2 PLEKHA5 PLEKHF1 PLEKHG3 PLEKHM1 PLEKHO2 PLIN2 PLK1 PLN PLOD1 PLOD3 PLPP2 PLPP3 PLXNB2 PLXNB3 PMM2 PMPCA PMS1 PNMT PNO1 PNP PNRC1 POLD4 POLE2 POLE3 POLI POLR2G POLR2I POLR2K POLRMT POP4 POU3F1 PPIB PPIC PPIE PPIH PPP1R12B PPP1R37 PPP1R3C PPP1R8 PPP2R3C PPP2R5A PPP2R5E PPP4C PPP4R2 PPP4R3A PRDX1 PRDX4 PREB PRKAA2 PRKAB2 PRKACA PRKAG1 PRKAG2 PRKAR1B PRKCG PRKCI PRKG1 PRLR PROX1 PRPF4 PRPF40A PRR14 PRR7 PRRC1 PRSS16 PRSS23 PRUNE2 PSD PSEN1 PSIP1 PSKH1 PSMA3 PSMA7 PSMD10 PSMD14 PSMD2 PSMD4 PSMD9 PSME1 PSMG1 PSORS1C2 PSRC1 PTK2 PTK7 PTPN1 PTPN12 PTPRC PTPRH PTPRK PTPRR PUF60 PWP1 PXDC1 PXMP2 PXN PYCR1 PYGB PYGL QTMAN QTRT1 RAB11FIP2 RAB32 RAB4A RAB5A RABGAP1L RABIF RAD17 RAD54L2 RAE1 RALB RAMP2 RAN RANBP3 RANBP9 RAPGEF5 RASA1 RASAL2 RB1 RBBP4 RBCK1 RBM14 RBM15B RBPJ RCC1L RCN2 RDH5 REC8 RECQL REEP5 RENBP RERE RETREG2 RFC2 RFNG RFTN1 RFXANK RGCC RGS16 RGS7 RHEB RHOA RHOC RHOH RHOT1 RLIG1 RLN2 RNASE1 RNASEL RNF123 RNF2 RNF208 RNF31 RNH1 RNMT RNPEPL1 RNPS1 ROBO4 ROM1 RPA1 RPH3A RPIA RPL10 RPL3 RPL36AL RPLP1 RPLP2 RPN1 RPRM RPS19 RPS20 RPS27 RPS4X RPS4Y1 RPS6KA1 RRAGA RRAGB RRP1B RTL8C RTN2 RUNX1 RUNX1T1 RUNX2 RUSF1 RUVBL1 RWDD2B RXYLT1 S100A14 S100A4 S100A6 S100B SACM1L SACS SALL2 SAMHD1 SCAMP2 SCAMP5 SCARB1 SCARF1 SCGB1D2 SCGN SCN2B SCP2 SCRN1 SDC1 SDHAF1 SDHB SEC23IP SELE SELPLG SEMA4C SENP6 SERGEF SF3A3 SFPQ SFRP5 SH2B2 SH2D1A SH3BGRL3 SHB SHCBP1 SHFL SHISAL1 SHOC2 SIGLEC7 SIKE1 SIRT2 SIRT4 SIT1 SKIC2 SKIC8 SKP1 SLAMF8 SLC11A2 SLC12A6 SLC12A8 SLC16A10 SLC17A5 SLC1A2 SLC25A3 SLC25A36 SLC25A4 SLC25A6 SLC27A6 SLC2A6 SLC35A1 SLC35B1 SLC35E2B SLC35E3 SLC38A2 SLC3A2 SLC4A3 SLC6A8 SLC6A9 SLC7A1 SLC9A5 SLCO3A1 SLCO4A1 SLIRP SMAD6 SMAGP SMARCA5 SMARCC1 SMARCD2 SMC4 SMIM7 SMIM8 SNAI2 SND1 SNED1 SNF8 SNRNP25 SNX11 SNX13 SNX3 SNX6 SNX7 SOCS7 SOD1 SPAG7 SPDEF SPG21 SPI1 SPIDR SPINT1 SPON2 SPR SPTB SPTLC2 SPTSSA SQSTM1 SRGAP3 SRP14 SRP54 SRSF3 SRSF6 SS18L1 SS18L2 SSR4 SSRP1 ST14 STAMBP STAU2 STK24 STK25 STMN1 STS STUB1 STX2 STX4 STXBP1 STXBP2 SULF1 SUPV3L1 SURF2 SUV39H1 SUZ12 SV2A SYNRG SYP SYPL1 SYT13 TACC3 TACO1 TADA3 TAF1B TAF5 TAL1 TAOK3 TAS2R16 TATDN2 TBC1D22A TBCC TBP TBPL1 TBX21 TCEA1 TCEA2 TCEAL4 TCERG1 TCF7L1 TCF7L2 TCIRG1 TCOF1 TCP11L1 TEAD3 TENT4A TENT5A TEP1 TERF2IP TES TESK1 TEX10 TEX264 TFDP1 TFDP2 TFF3 TFPI2 TGFB2 TGS1 THAP11 THBD THTPA TIMELESS TIMM13 TIMM17B TIMM22 TIMM8A TIMM9 TIMP1 TIMP2 TIPIN TK2 TKT TLCD3A TLE1 TLE4 TLR1 TLR3 TLR4 TM9SF3 TMCO1 TMED10 TMEM100 TMEM106C TMEM109 TMEM11 TMEM123 TMEM127 TMEM134 TMEM144 TMEM14B TMEM158 TMEM177 TMEM39A TMEM39B TMEM40 TMEM50A TMEM97 TNFRSF10B TNFRSF17 TNFRSF1A TNFRSF21 TNIP1 TNXB TOMM34 TOMM70 TOP2A TOP3B TOR1A TOR4A TP53 TP53BP2 TP53I11 TP53I3 TP73 TPI1 TPM1 TPP1 TPPP TPT1 TPX2 TRA2A TRAF1 TRAIP TRAK2 TRAM2 TRAP1 TRAPPC10 TRAPPC2 TRAPPC3 TREX2 TRIB3 TRIM15 TRIM2 TRIM21 TRIM25 TRIM28 TRIM5 TRIM9 TRIP13 TRMT13 TRPM2 TSPAN3 TSPAN4 TSPAN5 TSPAN6 TSPYL1 TTBK2 TTC1 TTC17 TTI2 TUBA1A TUBB TUBB3 TUBB6 TUT4 TWF1 TWF2 TWSG1 TXLNA TXNDC15 TXNRD1 TXNRD3 TYMS TYROBP U2SURP UBA3 UBE2A UBE2C UBE2L6 UBE2Q1 UBE2W UBE3C UBFD1 UBL4A UBL5 UBR7 UCK2 UCP3 UFM1 UFSP2 UGDH UMPS UNC5C URGCP USB1 USE1 USP1 USP22 USP36 USP7 VAC14 VAMP7 VAPB VAT1 VDAC1 VDAC2 VEGFA VNN1 VPS28 VPS35L VPS37C VPS45 VPS8 VSIG10 VWA5A WARS1 WAS WASHC4 WASHC5 WDR46 WDTC1 WFS1 WHR1 WIPF2 WIZ WNK1 WSB1 WSCD1 XBP1 XCL1 XRCC6 YAF2 YBX3 YKT6 YME1L1 YTHDC1 YWHAH ZBED1 ZBTB17 ZBTB3 ZC2HC1A ZC3H12A ZCCHC14 ZDHHC11 ZDHHC6 ZER1 ZFP36 ZFP36L1 ZFP69B ZFPL1 ZFR ZHX3 ZKSCAN1 ZMYM4 ZNF12 ZNF132 ZNF136 ZNF154 ZNF211 ZNF215 ZNF219 ZNF225 ZNF24 ZNF302 ZNF304 ZNF32 ZNF395 ZNF408 ZNF423 ZNF430 ZNF440 ZNF446 ZNF451 ZNF500 ZNF550 ZNF574 ZNF629 ZNF74 ZNF76 ZNF821 ZNHIT6 ZSWIM8 ZWINT ZXDC
